Paper: PMC4726047
Gene lists read by software from the paper's tables and supplementary files (Rummagene). Names were converted to human gene symbols, whatever the organism studied; row order is not kept.

Column: srep19372.nxml--mGluR_genes
Caption: 2% (1/50) without ASD (p < 0.014). For complete list of second hits, see **Table 1**  Second hits in mGluR network genes in patients with 22q11.2 Deletion SyndromeGRM3HRASNRXN1GNB2L1MKNK2
Genes (5): GRM3, HRAS, MKNK2, NRXN1, RACK1
